Paper: PMC2852056
Gene lists read by software from the paper's tables and supplementary files (Rummagene). Names were converted to human gene symbols, whatever the organism studied; row order is not kept.

Column: IJPhS-70-22.nxml--Batch_code
Caption: factors with the actual and coded levels as per the design are represented in **Table 1**  FACTOR COMBINATIONS AND RESPONSE PARAMETERS OF SOLID DISPERSIONS OF DICLOFENAC SODIUM PREPARED AS PER 32 FACTORIAL DESIGNF1F2F3F4F5F6F7F8F9
Genes (7): F9, F5, F7, F2, F3, ATP5PF, F8
